Paper: PMC7513313
Gene lists read by software from the paper's tables and supplementary files (Rummagene). Names were converted to human gene symbols, whatever the organism studied; row order is not kept.

Column: 12920_2020_Article_795.nxml--node_name
Caption: the stability of the entire protein network. Obtain the top 10 hub genes (Table **2**)  Top ten hub genes with higher score of connectivityCDC5LITGAVCD59EDN1CAV1PARVAITGB5POLR2LSMAD3PSMC2
Genes (10): ITGAV, CAV1, PSMC2, SMAD3, CDC5L, EDN1, PARVA, CD59, ITGB5, POLR2L
